Paper: PMC9208940
Source: Rummagene, which extracts columns of genes from supplementary tables. Genes are given as human symbols even where the study used another organism, and not in the table's order.

Column: ECAM2022-2383527.nxml--Node_name
Caption: parameters. The top five genes were listed in the order of betweenness value in **Table 1**  The hub genes from the PPI network and the molecular docking resultsPIK3R1CTNNB1JUNEGFRAPP
Genes (5): APP CTNNB1 EGFR JUN PIK3R1
